Paper: PMC13536104
Gene lists read by software from the paper's tables and supplementary files (Rummagene). Names were converted to human gene symbols, whatever the organism studied; row order is not kept.

Column: jitc-14-8-s001.pdf-3-Antigen
Genes (17): CD14 CD19 CD27 CD274 CD38 CD4 ENTPD1 EOMES FAS FUT4 HAVCR2 IL3RA IL7R ITGAE ITGB3 PTPRC TIGIT
